Paper: PMC8472680
Source: Rummagene, which extracts columns of genes from supplementary tables. Genes are given as human symbols even where the study used another organism, and not in the table's order.

Column: jpm-11-00881.nxml--BLIA
Caption: respectively (Figure 1A). The top 20 upregulated DEGs of each subtype are shown in **Table 1**  Top 20 unique upregulated DEGs of each TNBC subtypeDEGsPIPFOXA1DHRS2TFF1MLPHAGR3TFF3NAT1AGR2C9orf152SCUBE2GATA3SIDT1REEP6MUCL1ARTOX3GPR160PRR15FAM110C
Genes (20): ADAMDEC1, AIM2, APOBEC3B, CCL5, CEP55, CHI3L1, CXCL10, CXCL11, CXCL13, CXCL9, EZH2, GBP5, GZMB, IDO1, LAMP3, MCM10, MMP12, NUF2, RARRES1, TTK

Column: jpm-11-00881.nxml--MES
Genes (20): ART3, COL9A3, ELF5, GABRP, HORMAD1, IRX1, KRT14, KRT23, KRT81, MIA, PNMA8A, PROM1, PTPRZ1, ROPN1, SHC4, SOSTDC1, SOX8, TTYH1, UGT8, VTCN1

Column: jpm-11-00881.nxml--Unnamed_4
Genes (20): ACKR1, ADH1B, ADIPOQ, CCDC80, CD36, CFD, CHRDL1, CXCL14, DPT, EFEMP1, ENPP2, FABP4, GPX3, HBB, IGF1, IL33, OGN, PLIN1, SFRP4, SRPX

Column: jpm-11-00881.nxml--Unnamed_6
Genes (20): AGR2, AGR3, AR, C9orf152, DHRS2, FAM110C, FOXA1, GATA3, GPR160, MLPH, MUCL1, NAT1, PIP, PRR15, REEP6, SCUBE2, SIDT1, TFF1, TFF3, TOX3
